Paper: PMC4337061
Gene lists read by software from the paper's tables and supplementary files (Rummagene). Names were converted to human gene symbols, whatever the organism studied; row order is not kept.

Column: 12864_2015_Article_1302.nxml--Unnamed_2
Caption: After identifying the 956 co-upregulated (Figure 4B) and 7**3**  Repertoire of genes associated with type I IFN signaling pathwayTLR3TLR8NLR5RIG-IMDA5LGP2IPS-1IRF1IRF2IRF3IRF7BJAKSTAT1STAT2SOCS1SOCS3
Genes (13): TLR8, TLR3, IFIH1, DHX58, SOCS1, SOCS3, IRF1, IRF7, STAT2, STAT1, RIGI, IRF2, IRF3
